Paper: PMC6942307
Source: Rummagene, which extracts columns of genes from supplementary tables. Genes are given as human symbols even where the study used another organism, and not in the table's order.

Column: 12881_2019_941_MOESM1_ESM.xlsx-Sheet1-Unnamed_4
Caption: 0 within the routine diagnostics of the pathological analysis revealed the following: KRAS mutation p.G**1**  Additional file 1 Table S1. Allele frequencies of germline polymorphims on chromosome 4, showing copy number amplifications in the pre-chemo plasma cfDNA
Genes (14): ADGRL3, ALPK1, CFAP97, FAT1, FAT4, FBXW7, FRG1, GPRIN3, INPP4B, KDR, MAML3, MANBA, PRSS48, WDFY3

Column: 12881_2019_941_MOESM2_ESM.xlsx-with-VEP-Unnamed_1
Caption: 0 within the routine diagnostics of the pathological analysis revealed the following: KRAS mutation p.G1**2**  Additional file 2 Table S2. Somatic mutations detected using exome sequencing of cancer tissue samples versus blood bufy coat normal DNA
Genes (43): ABCC3, ADD3, AP3M2, APC, CD1A, CHST12, CNTLN, CSRP3, FA2H, GOLGB1, GPR50, HMGXB3, IQSEC3, KRAS, KRT5, LTF, LZTR1, MGMT, MROH7, MRPL22, MSH4, NBAS, NDST2, NEFH, NMBR, NPC1L1, PAPPA2, POLRMT, RPGRIP1L, SF3A1, SLC5A1, SNAPC1, SOX5, SYTL1, THSD7B, TP53, TTLL11, WDFY4, ZBTB12, ZFHX4, ZFP28, ZIC3, ZNF320

Column: 12881_2019_Article_941.nxml--Gene_Transcript
Genes (5): APC, FBXW7, KRAS, THSD7B, TP53
